Paper: PMC13157171
Source: Rummagene, which extracts columns of genes from supplementary tables. Genes are given as human symbols even where the study used another organism, and not in the table's order.

Column: mmc5.xlsx-Sheet1-Unnamed_3
Genes (265): NR2C2, ATP1A1, SLC6A2, PLCB4, KAZN, LCLAT1, ABCC10, PHRF1, KCTD10, GLI2, SLC20A2, SPTLC2, MTCL1, LNX2, GPD1, SIRPB1, NRDC, HUWE1, CFAP206, CHMP7, COPZ1, BBS4, KANSL3, COL12A1, SPOPL, ATP2B1, RPUSD2, DNASE1L2, TCF25, PPP2R1B, PDE2A, RABGGTB, PTPRB, XPO1, NUP133, PCDH7, LYST, TMEM184A, SLC36A4, KCNC4, TAOK1, ARRB1, PIK3CA, PUF60, LCAT, ENY2, CAPN7, SIRT1, MRPS16, CCT6A, CCDC81, DENND1A, AUP1, PPIP5K2, SSH3, FAT4, NFRKB, ALDH2, MED14, CERCAM, UBE2Q1, AARS2, SEMA6B, CNPY3, CCNL1, TMX1, SGPL1, SYNE1, SPNS3, NGEF, ITPR2, FBXO28, FLNB, OSGEPL1, DYNC2H1, AK8, TLCD4, LRBA, CCDC47, DDX51, CRACR2A, WDR93, TBCD, ANKRD50, AMFR, TBC1D12, MRPL1, PYGB, NIM1K, SAXO2, GFPT1, MED21, MSH4, PTK2, PDCD6, LIPE, COG8, NOMO1, ARHGAP19, RALGAPA2, CCDC102A, TRIP13, MRPL39, NEURL2, CDHR3, MYO15A, TBR1, CFAP54, TENM2, GAK, ENKD1, WDR81, ID2, RIC8B, KCNH2, NTMT1, MALSU1, PITHD1, GAPVD1, TRIM59, TARDBP, PALD1, RAD51D, EIPR1, SLC39A8, UBR3, BLTP1, CCDC149, SUGP1, PACSIN3, VPS41, CACNB1, HCN3, PELI1, RTF2, IQSEC1, ZMYND10, GRIK2, GATC, MADD, PLBD2, TRAPPC11, GRIN2B, EIF3L, SLC5A3, EXT1, ATG2B, FDXR, NALCN, ARL6IP5, EPG5, EPS8L3, FOXF1, BARHL1, HEATR5B, IWS1, DNAH5, CKAP5, USP15, SORT1, PSMC1, PSMA4, KCNIP4, CERT1, TCTN2, POT1, IQCE, TM9SF4, USO1, TTN, NTAQ1, PRKG1, ACBD3, EYA4, TBC1D15, MAN1A2, ACVR2A, PRICKLE3, GCN1, ALK, IFT140, ATP5F1A, BRD10, MBTPS2, FOXN2, LTN1, SAMD8, RFFL, DUSP23, DNAJC13, SLC47A1, LEKR1, PRKD1, PLEKHG4B, AP2M1, PRPF18, MPEG1, UBP1, REV1, EIF4A3, GINS4, STXBP5, TLN1, SLC47A2, VWA3A, KCNN2, CHRNA7, SNX13, SPAG9, SRBD1, ERBB2, PIGA, BBS7, CD2BP2, POLRMT, SLC6A3, RANBP3, CCDC177, DCHS2, PCDHA8, KIFAP3, TEAD1, NTN1, SYMPK, MLLT6, PPP2R2A, PUM2, PAN3, ZDHHC4, TNS3, BET1L, SLC4A7, B9D1, NEK10, SCTR, DRC3, GMNN, DAGLA, FUT8, MYCBPAP, MED10, MTMR6, RYR2, TMEM165, GRIP2, RANGRF, ESPL1, TMEM63C, ABCC4, PCNT, FARP2, CDKL2, SRP72, IPO5, TBX2, COG1, PKD2, RPGRIP1L, DRD2, CPOX, USP24, GPATCH11, GLUL, NGFR, N4BP2L2

Column: mmc6.xlsx-Sheet1-Unnamed_3
Genes (195): CAMK1, SLC39A9, NGLY1, MMS19, PKN2, RACGAP1, BMS1, EZH1, CAMSAP1, DCTN1, CIBAR1, FARSB, RFWD3, SEPTIN7, AGPAT5, KCNIP1, LMLN, DNAAF5, GPATCH4, SPINT2, USP9X, ADTRP, HMCN2, SH3RF1, SNRPB, DCST1, DRAM2, LRBA, ERCC2, RALGPS1, BDP1, JMJD1C, SEMA6B, DRD2, AUP1, EIF2AK4, POLR1B, RBM48, WDR11, MCM5, EMC3, GPSM2, PMM1, ZCWPW1, CHD7, KCNN2, RHBDL2, AXIN1, PTPRS, SLC47A1, GUK1, BYSL, GAS2L1, CROCC, RWDD4, AIFM1, WTIP, DENND4B, DYNC1H1, UNC79, CRACR2A, AKAP1, ZFYVE1, EIF4EBP3, SPTLC2, UNG, SYT2, PGM1, POLDIP2, SERAC1, LARS1, TRIT1, DYNC1I1, KDM1B, RPS25, RASL12, KIN, CHL1, FARP2, CADPS2, TFB1M, DNM1L, BLTP2, PTPN23, ATP2A2, KCNH4, ASTE1, EAF1, MTOR, NPHS1, GCN1, TPP2, RPAP1, AHSA1, RPTOR, PPM1B, PABPC4, NR5A2, GOT1, SCAF8, INPP5F, UBE3A, BBS9, SYNJ1, ARHGAP42, PRPF39, ALDH5A1, OS9, ZNF609, RARG, SMC2, BMI1, TBCK, TFIP11, ATPAF2, PPP1R9A, COQ3, AMBRA1, RYR2, CRNKL1, C9orf78, SPATS1, KIF26B, DHX35, MAD1L1, AGBL5, SORT1, TTI1, SHOC2, PIGO, GAPVD1, SUCLA2, SFRP4, FAT4, EIF2B5, DDHD1, NPEPPS, TRIP12, OTOF, RBSN, MAP2K1, ACACB, STK11, UBE2O, WNT5B, PHETA1, ZNF320, FAT1, UPF2, ELAC2, GGPS1, COL2A1, CHRNA7, FEZ2, TMEM86A, NWD1, CCNY, CFAP410, SLBP, UBN1, DMXL1, LIG4, EXOC6, COQ6, MGAT5, INPP4A, VPS16, ABCC3, SCNN1A, NMD3, RORC, TRIM59, EIF2A, CD163, TAF1, CPN1, DBNL, SNX9, RWDD1, TAF7, NETO2, PPAN, VPS50, CSRNP1, FOXA1, HACL2, SACM1L, G6PD, SAE1, CHAF1A, DOP1A, SLC2A5, PDCD6IP, PKM, CLK2

Column: mmc7.xlsx-Sheet1-Unnamed_3
Genes (244): ARHGAP9, HTR7, PAX6, METTL3, MSI1, NOCT, RBM26, PEPD, YWHAE, SEC14L2, PKNOX2, TRIM37, WNT1, RPGRIP1L, RANGAP1, RABL6, MARK1, ELAPOR2, ANOS1, BLM, RSU1, SPEF2, ZC3H3, BMS1, ANK1, SYT2, MAP2K7, RPTOR, TUBGCP3, SGSM3, ADAMTSL1, NUP188, PGM3, METTL2A, ANKFY1, ORC2, ZFAND1, STRADB, SF3B1, DENND4B, KIF3B, EEA1, DNAH12, ATP8A1, CDC5L, THOC1, FBXO38, NCSTN, NOMO1, ANXA13, HCLS1, DDX51, NPHS1, GCN1, SPOPL, HECTD1, USP49, RASSF1, RGS3, RINT1, EIF5B, SH3RF1, RPL6, TRAPPC4, NAF1, MAP3K11, SDCBP, RPF1, KIF1B, SLC66A2, DNAJC7, ELAC1, GRAP, PRP4K, FBXO9, ARHGAP24, CDR2L, TACC1, KIF11, YIPF5, MTMR6, SLC33A1, ZNF320, NPSR1, SPG7, SCAP, RANBP3, CAPN7, PREP, TMEM63C, TTC27, PARD3, GFPT1, PAM, UNC50, TBC1D20, JUP, GINS4, RAB39B, GOLGA5, RBKS, PLAA, NIM1K, POLD1, TRAPPC10, CNIH1, PPIL6, MEIOB, MRPS31, DAGLA, FNDC3A, ATP2B1, ATOSA, DNAI2, SLC7A4, ELP3, RABEP1, KNTC1, PARVA, TAF10, NPRL3, CAPZA2, PCYT1A, ZNHIT3, NCKAP1, TM9SF2, NGEF, UBA1, HBS1L, TBC1D12, PARPBP, TRAPPC13, CLK2, METTL17, TUBGCP4, SIRT1, SLC12A9, DENND5A, AGGF1, PHF12, IPMK, TOGARAM1, RYR2, SUGP1, NAPA, TRPM2, DDHD1, ELP1, RANGRF, CNOT6L, NAMPT, SFRP4, PIGN, DICER1, R3HCC1L, RACGAP1, RASGRF1, GCLC, MRPL55, ATP11B, CTNNA1, NOAZFP, ASAH2, SLC5A3, DDX27, PITHD1, URB1, DYNLT1, ADGRL4, CHRNA7, PIK3C2A, GTF3C1, ARMC8, DOP1A, MPP3, ATR, LARS1, SNW1, NDUFS1, NIPBL, RICTOR, SUCLG1, SPNS3, USP24, PDP1, PRKCA, TRIT1, UBP1, GDI2, SMARCA5, ULK4, LMAN2, CPN1, EPB41L3, ATAD1, TMEM132A, ST14, GFI1B, MCRS1, WAC, FGFRL1, FUT8, DNAJC5B, RBL1, SIPA1L2, NGFR, SLC47A1, DAP3, PDE2A, TMEM50A, STK11, CPSF2, VPS13D, ACSL1, SLC30A9, UNC13C, RPL27, TANGO6, CDC27, SCNN1A, TRRAP, GRIK3, TSR1, DMXL1, VPS8, PSMD6, ARID4B, PI15, BTBD1, CHRNA2, HUWE1, CTSC, ENSA, MIMS1, CNGA2, RAB3GAP2, FERRY3, DRD2, BACH1, SLC37A1, SH3BP5L, UTP3, WDR82, PALS1

Column: mmc10.xlsx-Sheet1-Unnamed_3
Genes (146): RPAP1, METTL17, TTC14, PREP, ELAC1, FXR1, UQCC1, KCNH4, DHX29, RABEP1, DOP1A, SCYL3, DRD2, SLC30A7, PARD3, PTPN23, ILF2, TTN, LYST, BRF1, AKAP1, TMEM38B, GAK, PARVA, CFAP54, PACS1, ARL6IP5, ACSS2, HBS1L, DENND4B, CTNNA1, ZNF704, TMEM184C, KIF26B, CRACR2A, RYR2, KAZN, DCP2, NOP14, NDUFB10, CAMK1, TBC1D31, HUWE1, PTPRS, MRPS31, PPM1B, EPB41L3, ARIH1, TM9SF3, FBXO28, DUSP6, CERCAM, ELP2, PIGK, SPPL2A, AGBL3, ALAD, ITPR2, SLC5A3, CHRNA7, SLC47A1, NSD3, CTSS, TSR1, UNC80, THOC1, BMS1, BLTP2, PKD2, AP2M1, MTMR6, KMT5B, IFT25, QSOX2, TAOK1, TRIM59, PI4K2B, DNAH1, ERP44, COG2, PARPBP, RUNDC1, WDR88, EHD4, FIGNL1, FLAD1, ITFG2, RABGGTB, USP9X, TENM2, AK8, ANKRD13D, HCLS1, PPTC7, NGEF, HACL2, GFPT1, CACNB1, PHF12, ABCG2, NSUN2, RUSC1, CPSF2, MAP3K11, KAT6B, TRIT1, FUT8, ABCC3, LCLAT1, DDHD1, PPFIA1, USP15, DPP10, CLSTN2, BACH1, ZC3H6, NANOS2, SUCLA2, C1D, THOC2, NGLY1, STXBP5, MCRS1, SPATS1, SEC61A1, SPCS2, PPAN, UFD1, AMBRA1, PRKG1, SGSM3, ATPAF2, HERPUD1, SUCLG1, MRPS11, HPRT1, ATP1A1, AGBL2, ARMC8, PCDH7, MED21, MAST2, AMFR, SENP7, STK11, CPN1
